Source: Rummagene, which extracts columns of genes from supplementary tables. Genes are given as human symbols even where the study used another organism, and not in the table's order.

Genes (7): IL6 HAVCR1 BCL2 BAX CXCL2 GAPDH LCN2
Column: Table_1.DOCX-0-Gene
Caption: data were analyzed by 2-ΔΔCt method and the corresponding primer sequences were described in **Supplementary Table 1**  Click here for additional data file

Paper: PMC8514135
